Paper: PMC6641755
Gene lists read by software from the paper's tables and supplementary files (Rummagene). Names were converted to human gene symbols, whatever the organism studied; row order is not kept.

Column: ao7b00576.nxml--kinase_name
Caption: Figure S4. In addition, the improved activity toward Btk inhibition is further supported by **Table 2**  % Activity of L6 Molecule toward Selected KinasesCSKFRKLYNEPHA1CTKALKFLT1JAK1 (JH1domain-catalytic)FAKFESIGF1RZAP70NDR1ZAKDDR1p38-αBRAFERK1RAF1SGK
Genes (16): TEC TNK1 EGFR LCK SYK SRC BTK TXK ITK CLK1 KDR FYN BMX PTK2B FER BLK

Column: ao7b00576.nxml--kinase_name_1
Genes (17): EPHA1 FLT1 IGF1R RAF1 PTK2 MAPK3 BRAF LYN ALK FES CSK FRK MATK DDR1 MAP3K20 ZAP70 SGK1
